Paper: PMC8044384
Source: Rummagene, which extracts columns of genes from supplementary tables. Genes are given as human symbols even where the study used another organism, and not in the table's order.

Column: main.nxml--Gene_name
Caption: or StepOnePlus RealTime PCR System (Applied Biosystems). TaqMan assays for RT-PCR are listed in **Table 1**  PCR primer informationACTBTNNT2MYL2MYL7NPPANPPBATP2A2PLNRYR2CACNA1CMYH6MYH7COL1A1COL3A1
Genes (14): ACTB, ATP2A2, CACNA1C, COL1A1, COL3A1, MYH6, MYH7, MYL2, MYL7, NPPA, NPPB, PLN, RYR2, TNNT2
